Paper: PMC11744895 (part 4 of 5)
Source: Rummagene, which extracts columns of genes from supplementary tables. Genes are given as human symbols even where the study used another organism, and not in the table's order.

Column: 13046_2025_3276_MOESM2_ESM.xlsx-GO-BP_lipid-Unnamed_93
Genes (14): ACADL, ACADVL, APOC1, APOC3, BRCA1, CEACAM1, CYP7A1, ERLIN1, ERLIN2, INSIG1, PIBF1, SIRT1, TRIB3, WDTC1

Column: 13046_2025_3276_MOESM2_ESM.xlsx-GO-BP_lipid-Unnamed_94
Genes (21): ABCD1, ABCD2, ANXA1, APOA1, APOA4, APOA5, APOC2, AVP, AVPR1A, CD74, ELOVL5, IL1B, LPGAT1, MID1IP1, MLXIPL, NR1H2, NR1H3, PLA2G3, PTGS2, RGN, SLC45A3

Column: 13046_2025_3276_MOESM2_ESM.xlsx-GO-BP_lipid-Unnamed_95
Genes (91): ABCA2, ACACB, ACADL, ACADVL, ADORA1, ADRA2A, AKR1C3, AKT1, ALK, APOA2, APOC1, APOC2, APOC3, APOD, APOE, APPL2, ASXL3, ATP1A1, BMP2, BMP5, BRCA1, BSCL2, CCDC3, CEACAM1, CIDEA, CNR1, CRTC3, CYP27B1, CYP7A1, DAB2IP, DGAT2, DKK3, DKKL1, ENHO, ERLIN1, ERLIN2, ETFBKMT, FBXW7, FGF19, FMC1, GFI1, GPER1, GPLD1, HCAR2, IL1B, INS, INSIG1, LPCAT1, MALRD1, MFSD2A, NCOR1, NFKB1, NR0B1, ORMDL1, ORMDL2, ORMDL3, PDE3B, PDGFA, PDGFB, PIBF1, PIK3CG, PIK3IP1, PIP4K2A, PIP4K2B, PIP4K2C, PLIN5, PPP2R5A, PRKAA1, PROX1, REST, RUBCN, SCAP, SERPINA12, SIK1, SIRT1, SIRT4, SLC22A13, SLC27A1, SNAI1, SNAI2, SOD1, SORL1, SOX9, SPHK1, TNF, TRIB3, UGT1A1, UGT1A8, WASHC1, WDTC1, WNT4

Column: 13046_2025_3276_MOESM2_ESM.xlsx-GO-BP_lipid-Unnamed_96
Genes (146): AADAC, ABCD1, ABCD2, ABCG1, ABHD5, ABHD6, ACSL3, ADGRF5, ADIPOQ, ADM, ADORA1, AGAP2, AGT, AGTR1, AKT1, AKT2, AMBRA1, ANGPTL3, ANXA1, APOA1, APOA2, APOA4, APOA5, APOC1, APOC2, APOE, ATG14, AVP, AVPR1A, BMP6, CAPN2, CCDC3, CCL19, CCL21, CCN1, CCR7, CD19, CD74, CD81, CDC42, CES1, CGA, CHP1, CNEP1R1, CPT1A, CREB1, CREBL2, CTDNEP1, CYP7A1, DAGLB, DGAT2, DGKZ, DISP3, EEF1A2, ELOVL5, ENPP7, EPHA8, F2, FABP1, FABP3, FGF1, FGF2, FGF21, FGFR3, FGR, FLT1, FLT3, FPR2, FSHB, GHSR, GPLD1, HSD17B13, HTR2A, HTR2B, HTR2C, IFNG, IL1B, INS, IRS1, IRS2, KIT, LDLR, LDLRAP1, LPGAT1, LYN, MFSD2A, MID1IP1, MLXIPL, MLYCD, MTOR, NOD2, NR1D1, NR1H2, NR1H3, NR1H4, NR4A3, NSMAF, P2RY12, PDGFB, PDGFRA, PDGFRB, PIK3R4, PLA2G3, PLIN5, PNPLA2, PPARA, PPARD, PPARG, PPARGC1A, PRKAA1, PRKCD, PRKCE, PRKD1, PTGS2, PTK2, PTK2B, RAB38, RACK1, RDH10, RGN, SCAP, SCARB1, SCT, SIRT3, SIRT4, SLC27A1, SLC45A3, SMPD2, SMPD3, SORBS1, SPHK2, SRC, SREBF1, STAR, STARD4, STOML2, TEK, TGFB1, TIPE3, TNF, TNFRSF1A, TWIST1, VAV2, VAV3, WNT4, ZBTB20

Column: 13046_2025_3276_MOESM2_ESM.xlsx-GO-BP_lipid-Unnamed_97
Genes (28): ACACB, ACADL, ACADVL, AKT1, APOC1, APOC3, APPL2, BRCA1, CEACAM1, CNR1, CYP7A1, DGAT2, ERLIN1, ERLIN2, ETFBKMT, INS, INSIG1, MFSD2A, NCOR1, PIBF1, PLIN5, SIRT1, SIRT4, SLC22A13, SOX9, TRIB3, UGT1A8, WDTC1

Column: 13046_2025_3276_MOESM2_ESM.xlsx-GO-BP_lipid-Unnamed_98
Genes (36): ABCD1, ABCD2, ADIPOQ, AKT2, ANXA1, APOA1, APOA4, APOA5, APOC2, AVP, AVPR1A, CD74, CPT1A, ELOVL5, FABP1, GHSR, IL1B, IRS1, IRS2, LPGAT1, MID1IP1, MLXIPL, MLYCD, NR1H2, NR1H3, NR4A3, PLA2G3, PLIN5, PPARA, PPARD, PPARG, PPARGC1A, PTGS2, RGN, SLC45A3, TWIST1

Column: 13046_2025_3276_MOESM2_ESM.xlsx-GO-BP_lipid-Unnamed_99
Genes (33): ABCB11, ABCD1, ABCD2, ACACB, ACADL, ACADVL, AKT1, AKT2, APPL2, CNR1, CPT1A, DGAT2, ETFBKMT, FABP1, FABP3, IRS1, IRS2, LONP2, MFSD2A, MLYCD, MTOR, NR4A3, PDK4, PLIN5, PPARA, PPARD, PPARG, PPARGC1A, PRKAG2, SIRT4, SOX9, TWIST1, TYSND1

Column: 13046_2025_3276_MOESM2_ESM.xlsx-GO-BP_lipid-Unnamed_100
Genes (15): ABCD1, ABCD2, AKT2, CPT1A, FABP1, IRS1, IRS2, MLYCD, NR4A3, PLIN5, PPARA, PPARD, PPARG, PPARGC1A, TWIST1

Column: 13046_2025_3276_MOESM2_ESM.xlsx-GO-BP_lipid-Unnamed_101
Genes (12): ACACB, ACADL, ACADVL, AKT1, APPL2, CNR1, DGAT2, ETFBKMT, MFSD2A, PLIN5, SIRT4, SOX9

Column: 13046_2025_3276_MOESM2_ESM.xlsx-GO-BP_lipid-Unnamed_102
Genes (17): ACADS, ACOT4, ACSM1, ACSS1, ACSS2, CRAT, MCEE, MMAA, MMUT, OXSM, PCCA, PCCB, PCK1, PCK2, PHYH, THNSL2, TYRP1

Column: 13046_2025_3276_MOESM2_ESM.xlsx-GO-BP_lipid-Unnamed_103
Genes (46): ACSL1, ACSL4, AGMO, ANG, AVIL, AWAT2, C3, CNEP1R1, CTDNEP1, DGAT1, DGAT2, DGAT2L6, FBXW7, FITM2, GK, GPAM, GPAT2, GPAT3, GPAT4, GPLD1, LDLR, LPGAT1, LPIN1, LPIN2, LPIN3, LPL, MFSD2A, MOGAT1, MOGAT2, MOGAT3, NR1H2, NR1H3, PCK1, PCK2, PLA2G15, PLA2G4A, PLCE1, PLIN5, PNPLA2, PNPLA3, RGN, SCARB1, SIK1, SLC27A1, SREBF1, THRSP

Column: 13046_2025_3276_MOESM2_ESM.xlsx-GO-BP_lipid-Unnamed_104
Genes (48): AADAC, ABHD12, ABHD12B, ABHD16A, ABHD16B, ABHD2, ABHD5, ABHD6, APOA1, APOA2, APOA4, APOA5, APOB, APOC2, APOC3, CPS1, DAGLA, DAGLB, DDHD2, FAAH, FABP1, FABP12, FABP2, FABP3, FABP4, FABP5, FABP6, FABP7, FABP9, FGF21, GPLD1, LIPC, LIPE, LIPG, LIPH, LIPI, LPL, LYPLA2, MGLL, PIK3CG, PLIN5, PNLIPRP2, PNPLA1, PNPLA2, PNPLA3, PNPLA4, PNPLA5, SORL1

Column: 13046_2025_3276_MOESM2_ESM.xlsx-GO-BP_lipid-Unnamed_105
Genes (37): ACER1, ACER2, ACER3, ASAH1, ASAH2, ASAH2B, CEL, CYP1B1, ENPP2, ENPP7, FUCA1, GALC, GBA1, GBA2, GBA3, GLA, GM2A, HEXA, HEXB, MGST2, NAGA, NEU1, NEU2, NEU3, NEU4, PDXDC1, PNLIPRP2, PPT1, PRKCD, SGPL1, SMPD1, SMPD2, SMPD3, SMPD4, SMPDL3B, SPHK1, ZPBP2

Column: 13046_2025_3276_MOESM2_ESM.xlsx-GO-BP_lipid-Unnamed_106
Genes (148): A3GALT2, A4GALT, ABCA2, ABCA8, ACER1, ACER2, ACER3, AGK, ALDH3A2, ALDH3B1, ALDH3B2, ALOX12B, ALOXE3, ASAH1, ASAH2, ASAH2B, B3GALT1, B3GALT2, B3GALT4, B3GNT5, B4GALNT1, B4GALT3, B4GALT5, B4GALT6, CCN1, CERKL, CERS1, CERS2, CERS3, CERS4, CERS5, CERS6, CERT1, CLN8, CSNK1G2, CWH43, CYP4F22, DEGS1, DEGS2, DPM1, DPM2, DPM3, ELOVL1, ELOVL2, ELOVL3, ELOVL4, ELOVL5, ELOVL6, ELOVL7, ENPP7, FA2H, GAL3ST1, GAL3ST2, GAL3ST3, GAL3ST4, GBA1, GBGT1, GPAA1, HACD1, HACD2, HACD3, HACD4, KDSR, LARGE1, MPPE1, NSMAF, ORMDL1, ORMDL2, ORMDL3, P2RX1, PEMT, PGAP1, PGAP2, PGAP3, PGAP4, PIGA, PIGB, PIGC, PIGF, PIGG, PIGH, PIGK, PIGL, PIGM, PIGN, PIGO, PIGP, PIGQ, PIGS, PIGT, PIGU, PIGV, PIGW, PIGX, PIGY, PIGZ, PLPP1, PLPP2, PLPP3, PNPLA1, PPM1L, PRKAA1, PRKCD, PRKD1, PRKD2, PRKD3, PYURF, RACK1, SAMD8, SCCPDH, SGMS1, SGMS2, SGPL1, SGPP1, SGPP2, SIRT3, SMPD1, SMPD2, SMPD3, SMPD4, SPHK1, SPHK2, SPTLC1, SPTLC2, SPTLC3, SPTSSA, SPTSSB, ST3GAL1, ST3GAL2, ST3GAL4, ST3GAL5, ST6GALNAC3, ST6GALNAC4, ST6GALNAC5, ST6GALNAC6, ST8SIA1, ST8SIA2, ST8SIA3, ST8SIA4, ST8SIA5, ST8SIA6, TLCD3B, TNF, TNFRSF1A, UGCG, UGT8, VAPA, VAPB

Column: 13046_2025_3276_MOESM2_ESM.xlsx-GO-BP_lipid-Unnamed_107
Genes (32): ABHD12, ABHD12B, ABHD16A, ABHD16B, APOC1, ENPP2, ENPP6, GDE1, GDPD1, GDPD3, GPCPD1, INPP5F, LDLR, LIPC, PLA2G10, PLA2G15, PLA2G4A, PLA2G4B, PLA2G4C, PLA2G4D, PLA2G4E, PLA2G4F, PLA2G5, PLA2G6, PLA2G7, PNLIPRP2, PNPLA6, PNPLA7, PNPLA8, PRDX6, SCARB1, SMPD4

Column: 13046_2025_3276_MOESM2_ESM.xlsx-GO-BP_lipid-Unnamed_108
Genes (425): AADAC, ABCA3, ABHD12, ABHD12B, ABHD16A, ABHD16B, ABHD2, ABHD3, ABHD4, ABHD5, ABHD6, ABHD8, ACHE, ACP6, ACSL1, ACSL3, ACSL4, AGK, AGMO, AGPAT1, AGPAT2, AGPAT3, AGPAT4, AGPAT5, AJUBA, ALOX15, ALPI, ANG, APOA1, APOA2, APOA4, APOA5, APOB, APOBR, APOC1, APOC2, APOC3, APOE, APOH, ARF1, ARF3, ATG14, ATM, AVIL, AWAT2, BMX, BPNT1, BPNT2, C3, CAPN2, CAT, CAV1, CAV3, CDIPT, CDS1, CDS2, CEPT1, CETP, CHAT, CHKA, CHKB, CHPT1, CHRM5, CISH, CLN3, CNEP1R1, CPNE1, CPNE3, CPNE6, CPNE7, CPS1, CPT1A, CRLS1, CSF1R, CSNK2A1, CSNK2A2, CSNK2B, CTDNEP1, CWH43, CYP2E1, DAGLA, DAGLB, DBI, DDHD1, DDHD2, DGAT1, DGAT2, DGAT2L6, DGKA, DGKB, DGKD, DGKE, DGKG, DGKH, DGKI, DGKK, DGKQ, DGKZ, DNAJC19, DPM1, DPM2, DPM3, EFR3A, EFR3B, ENPP2, ENPP6, ETNK1, ETNK2, ETNPPL, FAAH, FABP1, FABP12, FABP2, FABP3, FABP4, FABP5, FABP6, FABP7, FABP9, FAR1, FBXW7, FGF2, FGF21, FIG4, FITM2, G6PC1, GAL3ST1, GALR2, GDE1, GDPD1, GDPD3, GK, GK2, GK5, GNB3, GNPAT, GPAA1, GPAM, GPAT2, GPAT3, GPAT4, GPCPD1, GPD1, GPD1L, GPLD1, GPX1, HADHA, HADHB, HDHD5, HTR2A, HTR2B, HTR2C, HYCC1, HYCC2, IMPA1, IMPA2, INPP1, INPP4A, INPP4B, INPP5A, INPP5B, INPP5D, INPP5E, INPP5F, INPP5J, INPP5K, INPPL1, INSIG1, IP6K1, IP6K2, IP6K3, IPMK, ITPKA, ITPKB, ITPKC, LCAT, LCLAT1, LDLR, LIPC, LIPE, LIPF, LIPG, LIPH, LIPI, LMF1, LPCAT1, LPCAT2, LPCAT3, LPCAT4, LPGAT1, LPIN1, LPIN2, LPIN3, LPL, LYPLA2, MBOAT1, MBOAT2, MBOAT7, MECP2, MFSD2A, MGLL, MOGAT1, MOGAT2, MOGAT3, MPPE1, MTM1, MTMR1, MTMR10, MTMR11, MTMR12, MTMR14, MTMR2, MTMR3, MTMR4, MTMR6, MTMR7, MTMR8, MTMR9, MTTP, NAAA, NAPEPLD, NKX2-3, NR1H2, NR1H3, NR1H4, OCRL, OSBPL10, OSBPL5, OSBPL8, P3R3URF, PAFAH1B1, PANK2, PCK1, PCK2, PCSK9, PCTP, PCYT1A, PCYT1B, PCYT2, PDGFA, PDGFB, PDGFRB, PDXP, PEMT, PGAP1, PGAP2, PGAP3, PGAP4, PGP, PGS1, PHB2, PHOSPHO1, PI4K2A, PI4K2B, PI4KA, PI4KB, PIGA, PIGB, PIGC, PIGF, PIGG, PIGH, PIGK, PIGL, PIGM, PIGN, PIGO, PIGP, PIGQ, PIGS, PIGT, PIGU, PIGV, PIGW, PIGX, PIGY, PIGZ, PIK3C2A, PIK3C2B, PIK3C2G, PIK3C3, PIK3CA, PIK3CB, PIK3CD, PIK3CG, PIK3R1, PIK3R2, PIK3R3, PIK3R4, PIK3R5, PIK3R6, PIKFYVE, PIP4K2A, PIP4K2B, PIP4K2C, PIP4P1, PIP4P2, PIP5K1A, PIP5K1B, PIP5K1C, PIP5KL1, PISD, PITPNM1, PITPNM2, PITPNM3, PLA1A, PLA2G10, PLA2G12A, PLA2G15, PLA2G1B, PLA2G2A, PLA2G2D, PLA2G2E, PLA2G2F, PLA2G3, PLA2G4A, PLA2G4B, PLA2G4C, PLA2G4D, PLA2G4E, PLA2G4F, PLA2G5, PLA2G6, PLA2G7, PLAAT1, PLAAT2, PLAAT3, PLAAT4, PLAAT5, PLB1, PLBD1, PLCB1, PLCB2, PLCB3, PLCD1, PLCD4, PLCE1, PLCG1, PLCG2, PLCH2, PLD1, PLD2, PLD6, PLEK, PLEKHA1, PLEKHA2, PLEKHA3, PLEKHA4, PLEKHA8, PLIN5, PLSCR1, PLSCR3, PNLIPRP2, PNPLA1, PNPLA2, PNPLA3, PNPLA4, PNPLA5, PNPLA6, PNPLA7, PNPLA8, PON1, PRDX6, PTDSS1, PTDSS2, PTEN, PTPMT1, PTPN11, PTPN13, PYURF, RAB14, RAB38, RAB4A, RAB5A, RGN, RUFY1, SACM1L, SBF1, SCARB1, SEL1L, SELENOI, SERAC1, SERINC1, SERINC2, SERINC3, SERINC5, SERPINA12, SH3YL1, SIK1, SIRT1, SLA2, SLC22A4, SLC27A1, SLC27A5, SLC44A1, SLC44A2, SLC44A3, SLC44A4, SLC44A5, SMG1, SMPD4, SOCS1, SOCS2, SOCS3, SOCS4, SOCS5, SOCS6, SOCS7, SORL1, SREBF1, STARD10, STARD7, STOML2, SYNJ1, SYNJ2, TAMM41, THEM5, THRSP, TMEM150A, TMEM86B, TPTE, TPTE2, TTC7A, TTC7B, VAC14

Column: 13046_2025_3276_MOESM2_ESM.xlsx-GO-BP_lipid-Unnamed_109
Genes (74): AADAC, ABHD12, ABHD12B, ABHD16A, ABHD16B, ABHD2, ABHD5, ABHD6, APOA1, APOA2, APOA4, APOA5, APOB, APOC1, APOC2, APOC3, CPS1, DAGLA, DAGLB, DDHD2, ENPP2, ENPP6, FAAH, FABP1, FABP12, FABP2, FABP3, FABP4, FABP5, FABP6, FABP7, FABP9, FGF21, GDE1, GDPD1, GDPD3, GPCPD1, GPLD1, INPP5F, LDLR, LIPC, LIPE, LIPG, LIPH, LIPI, LPL, LYPLA2, MGLL, PIK3CG, PLA2G10, PLA2G15, PLA2G4A, PLA2G4B, PLA2G4C, PLA2G4D, PLA2G4E, PLA2G4F, PLA2G5, PLA2G6, PLA2G7, PLIN5, PNLIPRP2, PNPLA1, PNPLA2, PNPLA3, PNPLA4, PNPLA5, PNPLA6, PNPLA7, PNPLA8, PRDX6, SCARB1, SMPD4, SORL1

Column: 13046_2025_3276_MOESM2_ESM.xlsx-GO-BP_lipid-Unnamed_110
Genes (69): AGK, BPNT1, BPNT2, CERK, CERKL, CISH, DGKA, DGKB, DGKD, DGKE, DGKG, DGKH, DGKI, DGKK, DGKQ, DGKZ, EFR3A, EFR3B, HYCC1, HYCC2, IMPA1, IMPA2, INPP1, IP6K1, IP6K2, IP6K3, IPMK, ITPKA, ITPKB, ITPKC, P3R3URF, PI4K2A, PI4K2B, PI4KA, PI4KB, PIK3C2A, PIK3C2B, PIK3C2G, PIK3C3, PIK3CA, PIK3CB, PIK3CD, PIK3CG, PIK3R1, PIK3R2, PIK3R3, PIK3R6, PIKFYVE, PIP4K2A, PIP4K2B, PIP4K2C, PIP5K1A, PIP5K1B, PIP5K1C, PIP5KL1, SLA2, SMG1, SOCS1, SOCS2, SOCS3, SOCS4, SOCS5, SOCS6, SOCS7, SPHK1, SPHK2, TMEM150A, TTC7A, TTC7B

Column: 13046_2025_3276_MOESM2_ESM.xlsx-GO-BP_lipid-Unnamed_111
Genes (7): CLN3, GLTP, NPC2, PLEKHA8, PLTP, PSAP, RFT1

Column: 13046_2025_3276_MOESM2_ESM.xlsx-GO-BP_lipid-Unnamed_112
Genes (45): CHRM5, EPHX2, FIG4, INPP5A, INPP5B, INPP5D, INPP5E, INPP5F, INPP5J, INPP5K, INPPL1, MTM1, MTMR1, MTMR10, MTMR11, MTMR12, MTMR2, MTMR3, MTMR4, MTMR6, MTMR7, MTMR8, MTMR9, OCRL, PIP4P1, PIP4P2, PLPP1, PLPP2, PLPP3, PLPP4, PLPP5, PLPP6, PLPPR1, PLPPR2, PLPPR3, PLPPR4, PLPPR5, PTEN, SACM1L, SGPP1, SGPP2, SYNJ1, SYNJ2, TPTE, TPTE2

Column: 13046_2025_3276_MOESM2_ESM.xlsx-GO-BP_lipid-Unnamed_113
Genes (81): ABCD1, ABCD2, ABCG1, ABHD6, ACSL3, ADGRF5, ADM, AKT1, ANXA1, APOA1, APOA4, APOA5, APOC2, APOE, AVP, AVPR1A, BMP6, CAPN2, CCDC3, CCN1, CD74, CGA, CHP1, CNEP1R1, CREB1, CREBL2, CTDNEP1, CYP7A1, DGAT2, ELOVL5, ENPP7, FABP3, FGF1, FSHB, GPLD1, HSD17B13, HTR2A, HTR2B, HTR2C, IFNG, IL1B, INS, LDLR, LPGAT1, MFSD2A, MID1IP1, MLXIPL, MTOR, NR1D1, NR1H2, NR1H3, NR1H4, NSMAF, PLA2G3, PLIN5, PPARA, PPARGC1A, PRKAA1, PRKCD, PTGS2, RAB38, RACK1, RDH10, RGN, SCAP, SCARB1, SIRT3, SIRT4, SLC27A1, SLC45A3, SMPD2, SMPD3, SORBS1, SPHK2, SREBF1, STAR, STARD4, TNF, TNFRSF1A, WNT4, ZBTB20

Column: 13046_2025_3276_MOESM2_ESM.xlsx-GO-BP_lipid-Unnamed_114
Genes (191): ABCA2, ABCA3, ABCD1, ABCD2, ABCG1, ABHD6, ACACA, ACACB, ACADL, ACADVL, ACSL3, ADGRF5, ADIPOQ, ADIPOR1, ADIPOR2, ADM, AKR1C3, AKT1, ANXA1, APOA1, APOA4, APOA5, APOB, APOC1, APOC2, APOC3, APOE, ASAH1, ASXL3, ATP1A1, AVIL, AVP, AVPR1A, BMP2, BMP5, BMP6, BRCA1, C3, CAPN2, CCDC3, CCN1, CD74, CDK4, CEACAM1, CES1, CGA, CHP1, CLCN2, CNEP1R1, CREB1, CREBL2, CTDNEP1, CYP27B1, CYP51A1, CYP7A1, DGAT2, DGKQ, DHCR7, DHH, DKK3, DKKL1, EGR1, EIF6, ELOVL5, ELOVL6, ENHO, ENPP7, ERLIN1, ERLIN2, FABP3, FABP5, FAM3A, FASN, FBXW7, FDFT1, FDPS, FGF1, FGF19, FGFR4, FITM2, FSHB, GFI1, GGPS1, GIP, GPAM, GPER1, GPLD1, H6PD, HMGCR, HMGCS1, HSD17B13, HTR2A, HTR2B, HTR2C, IDH1, IDI1, IFNG, IGFBP7, IL1B, INS, INSIG1, KPNB1, LDLR, LEP, LPCAT1, LPCAT3, LPGAT1, LSS, MALRD1, MBTPS1, MBTPS2, MFSD2A, MID1IP1, MLXIPL, MTOR, MVD, MVK, NFKB1, NFYA, NFYB, NFYC, NR0B1, NR1D1, NR1H2, NR1H3, NR1H4, NR5A1, NSMAF, ORMDL1, ORMDL2, ORMDL3, PCK1, PDGFA, PDGFB, PDK4, PIBF1, PLA2G3, PLIN5, PMVK, PPARA, PPARGC1A, PRKAA1, PRKAA2, PRKAB2, PRKAG2, PRKCD, PROX1, PTGS2, RAB38, RACK1, RAN, RDH10, REST, RGN, SAMD8, SC5D, SCAP, SCARB1, SCD, SEC14L2, SERPINA12, SIK1, SIRT1, SIRT3, SIRT4, SLC27A1, SLC45A3, SMPD2, SMPD3, SNAI1, SNAI2, SOD1, SORBS1, SP1, SPHK1, SPHK2, SQLE, SREBF1, SREBF2, STAR, STARD4, THRSP, TM7SF2, TNF, TNFRSF1A, TREX1, TRIB3, TSPO, WDTC1, WNT4, ZBTB20

Column: 13046_2025_3276_MOESM2_ESM.xlsx-GO-BP_lipid-Unnamed_115
Genes (31): ACACA, ACLY, ACSBG1, ACSBG2, ACSF3, ACSL1, ACSL3, ACSL4, ACSL5, ACSL6, CBR4, ELOVL1, ELOVL2, ELOVL3, ELOVL4, ELOVL5, ELOVL6, ELOVL7, FASN, GCDH, HACD1, HACD2, HSD17B12, HSD17B8, HTD2, PPT1, PPT2, SCD, SCD5, SLC25A1, TECR

Column: 13046_2025_3276_MOESM2_ESM.xlsx-GO-BP_lipid-Unnamed_116
Genes (7): AP3B1, AP3D1, CD1A, CD1B, CD1C, CD1D, CD1E

Column: 13046_2025_3276_MOESM2_ESM.xlsx-GO-BP_lipid-Unnamed_117
Genes (5): CD1A, CD1B, CD1C, CD1D, CD1E

Column: 13046_2025_3276_MOESM2_ESM.xlsx-GO-BP_lipid-Unnamed_118
Genes (189): ADAP2, AGT, AKT1, ANGPT1, BECN1, C1QBP, CA8, CAT, CBL, CCL5, CD160, CD28, CEACAM1, CEP55, CRNN, CRYBA1, CSF1R, CSF3, DAB2IP, DCN, DIPK2A, EDN1, EGF, EGFR, ENTPD5, EPO, EPOR, ERBB2, ERBB3, ERBB4, EXOC1, EZR, F2, F2R, F2RL1, FBXL2, FGF2, FGFR1, FGR, FLT1, FLT3, FN1, FSHR, FYN, GAB1, GAB2, GATA3, GH1, GPER1, GPR143, GSN, HAX1, HCLS1, HCST, HGF, HTR2A, HTR2B, IER3, IGF1, IGF1R, IL18, INPP5E, INPP5F, INS, INSR, IRS1, IRS2, JAK2, KBTBD2, KCNH1, KDR, KIT, KLF4, LEP, LIME1, LTK, LYN, MAPK1, MAPK3, MAZ, MUC5AC, MYDGF, MYO16, MYOC, NCF1, NCS1, NEDD4, NF1, NGF, NHERF1, NKX3-1, NLRC3, NOP53, NPR3, NTF3, NTRK1, NTRK2, NTRK3, NYAP1, NYAP2, OGT, OSM, PDGFA, PDGFB, PDGFC, PDGFD, PDGFRA, PDGFRB, PEAR1, PI4KA, PI4KB, PIK3AP1, PIK3C2A, PIK3C2B, PIK3C2G, PIK3C3, PIK3CA, PIK3CB, PIK3CD, PIK3CG, PIK3IP1, PIK3R1, PIK3R2, PIK3R5, PIP4K2A, PIP4K2B, PIP4K2C, PIP5K1A, PIP5K1B, PIP5K1C, PIRT, PITPNM2, PLCB1, PLCB2, PLCB3, PLCB4, PLCD1, PLCD3, PLCD4, PLCE1, PLCH1, PLCH2, PLCL1, PLCL2, PLCZ1, PLD1, PLD2, PLEKHA1, PLXNB1, PPARD, PPP1R16B, PPP2R5B, PPP2R5C, PREX2, PRR5, PRR5L, PTAFR, PTEN, PTK2, PTPN13, PTPN6, RGL2, RHOA, ROR1, ROR2, RPS6KB1, SELP, SEMA4D, SERPINA12, SERPINE2, SIRT1, SIRT2, SOX9, SRC, STAMBP, TEK, TGFB2, TIPE3, TNF, TPTE, TPTE2, TSC2, TWIST1, TYRO3, UBE3A, UNC5B, WNT16, ZFP36L1, ZP3

Column: 13046_2025_3276_MOESM2_ESM.xlsx-GO-BP_lipid-Unnamed_119
Genes (60): AADAC, ABCB11, ABCD1, ABCD2, ABHD5, ACACB, ADORA1, ADRA2A, AKT1, AKT2, ALK, ANGPTL3, APOA1, APOA2, APOA4, APOA5, APOC1, APOC2, APOC3, BSCL2, CDK4, CIDEA, CNR1, CPT1A, CRTC3, DAGLB, ENPP7, ETFBKMT, FABP1, FGF21, FMC1, GPLD1, HCAR2, IDH1, IL1B, INS, IRS1, IRS2, LDLR, LGALS12, LONP2, MFSD2A, MLYCD, MTOR, PDE3B, PIK3CG, PLIN5, PNPLA2, PPARA, PRKAA1, PRKCD, PRKCE, RARRES2, SCARB1, SCT, SORL1, THRA, TNF, TWIST1, TYSND1

Column: 13046_2025_3276_MOESM2_ESM.xlsx-GO-BP_lipid-Unnamed_120
Genes (25): ACACB, ADORA1, ADRA2A, AKT1, ALK, APOA2, APOC1, APOC3, BSCL2, CIDEA, CNR1, CRTC3, ETFBKMT, FMC1, GPLD1, HCAR2, IL1B, INS, MFSD2A, PDE3B, PIK3CG, PLIN5, PRKAA1, SORL1, TNF

Column: 13046_2025_3276_MOESM2_ESM.xlsx-GO-BP_lipid-Unnamed_121
Genes (27): AADAC, ABCD1, ABCD2, ABHD5, ADORA1, AKT2, ANGPTL3, APOA1, APOA2, APOA4, APOA5, APOC2, CPT1A, DAGLB, ENPP7, FABP1, FGF21, IL1B, IRS1, IRS2, PLIN5, PNPLA2, PPARA, PRKCD, PRKCE, SCT, TWIST1

Column: 13046_2025_3276_MOESM2_ESM.xlsx-GO-BP_lipid-Unnamed_122
Genes (51): ABCA2, ACADL, ACADVL, AKR1C3, APOC1, APOC3, APOE, ASXL3, ATP1A1, BMP2, BMP5, BRCA1, CCDC3, CEACAM1, CYP27B1, CYP7A1, DKK3, DKKL1, ENHO, ERLIN1, ERLIN2, FBXW7, FGF19, GFI1, GPER1, INSIG1, LPCAT1, MALRD1, NFKB1, NR0B1, ORMDL1, ORMDL2, ORMDL3, PDGFA, PDGFB, PIBF1, PRKAA1, PROX1, REST, SCAP, SERPINA12, SIK1, SIRT1, SLC27A1, SNAI1, SNAI2, SOD1, SPHK1, TRIB3, WDTC1, WNT4

Column: 13046_2025_3276_MOESM2_ESM.xlsx-GO-BP_lipid-Unnamed_123
Genes (14): ABHD1, ABHD2, ABHD3, ACAD9, ACADM, ACOT7, CES1, CRAT, CROT, CYP4A11, CYP4A22, GLYATL2, OLAH, OXSM

Column: 13046_2025_3276_MOESM2_ESM.xlsx-GO-BP_lipid-Unnamed_124
Genes (6): ABHD1, ABHD2, ABHD3, ACOT7, OLAH, OXSM

Column: 13046_2025_3276_MOESM2_ESM.xlsx-GO-BP_lipid-Unnamed_125
Genes (5): ABHD1, ABHD2, ABHD3, ACADM, GLYATL2

Column: 13046_2025_3276_MOESM2_ESM.xlsx-GO-BP_lipid-Unnamed_126
Genes (145): ABCA1, ABCA12, ABCA2, ABCA3, ABCB11, ABCB4, ABCD1, ABCG1, ABCG5, ABCG8, ABHD4, ABHD5, ABHD8, ACACA, ACOX1, ACOX2, ACOX3, ACOXL, ACSM1, ACSM2A, ACSM3, ADCK1, ADORA1, AKR1C1, ANGPTL3, ANGPTL4, ANGPTL8, APOA1, APOA2, APOA4, APOA5, APOB, APOC2, APOC3, APOC4, APOE, APOM, ASGR2, ATP13A2, C1QTNF3, CAV1, CAV3, CD24, CEBPA, CERT1, CES1, CETP, CLN8, CNBP, COMMD9, CYP39A1, CYP7A1, CYP7B1, DDX3X, DGAT1, DGAT2, DISP3, EHD1, ENPP7, EPHX2, FABP3, FABP4, FBXW7, FGFR4, FITM2, G6PC1, GCKR, GIP, GOT1, GPAM, GPIHBP1, GRAMD1B, HDAC9, HNF4A, IL18, INS, INSIG1, IRS2, ITGB6, LAMTOR1, LCAT, LDLR, LDLRAP1, LIMA1, LIPC, LIPG, LPL, LRP5, MALL, MALRD1, MLXIPL, MTTP, MYLIP, NPC1, NPC2, NR1D1, NR1D2, NR1H2, NR1H3, NR1H4, NR5A2, NUS1, ORMDL1, ORMDL2, ORMDL3, PCSK9, PLA2G10, PLA2G12B, PLSCR3, PNPLA1, PNPLA2, PNPLA3, PNPLA4, PNPLA5, PNPLA8, POLD1, PPARG, PRKAA1, PRKAA2, RALY, RBP1, RCN3, RORA, RTN4, SCARB1, SESN2, SIRT1, SLC25A27, SOAT1, SOAT2, SREBF2, THADA, TLCD1, TLCD2, TLCD3A, TLCD3B, TLCD4, TM6SF2, TMEM97, TSKU, TTC39B, USF1, USF2, XBP1, ZBTB20

Column: 13046_2025_3276_MOESM2_ESM.xlsx-GO-BP_lipid-Unnamed_127
Genes (16): ABCD1, ADORA1, APOE, DGAT1, DGAT2, ENPP7, GOT1, GPAM, INS, MLXIPL, NR1H4, POLD1, PRKAA1, PRKAA2, SIRT1, XBP1

Column: 13046_2025_3276_MOESM2_ESM.xlsx-GO-BP_lipid-Unnamed_128
Genes (15): ABCA1, ABCA3, ABCB11, ABCG1, ANGPTL3, APOA1, CETP, FABP3, GPAM, HNF4A, ITGB6, LIPG, RCN3, TLCD1, TLCD2

Column: 13046_2025_3276_MOESM2_ESM.xlsx-GO-BP_lipid-Unnamed_129
Genes (7): APOC1, APOC2, ENPP7, IDH1, LDLR, PRKCD, SCARB1

Column: 13046_2025_3276_MOESM2_ESM.xlsx-GO-BP_lipid-Unnamed_130
Genes (6): ABCB4, ATP8A1, ATP8A2, CDC50A, FASLG, PRKCD

Column: 13046_2025_3276_MOESM2_ESM.xlsx-GO-BP_lipid-Unnamed_131
Genes (5): ABCB4, ATP8A1, ATP8A2, CDC50A, FASLG

Column: 13046_2025_3276_MOESM2_ESM.xlsx-GO-BP_lipid-Unnamed_132
Genes (10): ABHD5, APOA1, APOA4, APOA5, APOC2, APOH, GPIHBP1, NR1H2, NR1H3, PNLIP

Column: 13046_2025_3276_MOESM2_ESM.xlsx-GO-BP_lipid-Unnamed_133
Genes (5): ANO3, ANO4, ANO6, ANO7, ANO9

Column: 13046_2025_3276_MOESM2_ESM.xlsx-GO-BP_lipid-Unnamed_134
Genes (34): ABCA1, ABCA7, ACSL3, APOA1, APOA2, APOA4, APOA5, APOB, APOC1, APOC2, APOC3, APOC4, APOE, APOM, ARF1, BIN1, BMP1, DGAT1, LCAT, LPCAT3, MFSD2A, MTTP, NR1H2, P4HB, PCDHGA3, PLAGL2, PRKACA, PRKACB, PRKACG, SH3GL2, SNX9, SOAT1, SOAT2, ZDHHC8

Column: 13046_2025_3276_MOESM2_ESM.xlsx-GO-BP_lipid-Unnamed_135
Genes (60): AACS, ACSL1, ADIPOQ, ADIPOR2, AKR1C1, AKR1C2, AKR1C3, AKR1C4, ALAD, ASS1, BAD, CAT, CCN2, CCNB1, CD36, CDK4, CLDN1, CPS1, CPT1A, CREB1, DGAT2, E2F1, EDN1, FABP3, FFAR1, FFAR2, FFAR3, FOXO1, FOXO3, GIPR, GLDC, GNPAT, HMGCL, ID3, IRS1, KCNK4, LPL, NFATC4, NME1, NME2, NR1H4, OR51E2, PDK3, PDK4, PDX1, PID1, PON1, PPARGC1A, PPP5C, PTAFR, SCD, SMARCD1, SOX9, SRC, SREBF1, TLR2, UCP1, UCP2, XRCC5, ZC3H12A

Column: 13046_2025_3276_MOESM2_ESM.xlsx-GO-BP_lipid-Unnamed_136
Genes (16): ABCA2, ACSL3, ADGRF5, CAPN2, CHP1, FABP3, HTR2A, HTR2B, HTR2C, IDH1, LPCAT1, NR1H4, PDGFA, PDGFB, RAB38, SLC27A1

Column: 13046_2025_3276_MOESM2_ESM.xlsx-GO-BP_lipid-Unnamed_137
Genes (10): ACSL3, ADGRF5, CAPN2, CHP1, FABP3, HTR2A, HTR2B, HTR2C, NR1H4, RAB38

Column: 13046_2025_3276_MOESM2_ESM.xlsx-GO-BP_lipid-Unnamed_138
Genes (542): AACS, ABCB4, ABCC2, ABHD2, ABL1, ABL2, ACOD1, ADAM15, ADAM9, ADAMTS13, ADCY1, ADCY2, ADCY3, ADCY5, ADCY6, ADCY8, ADCYAP1, ADIPOR2, ADNP2, ADTRP, AGTR2, AHR, AKAP8, AKR1C1, AKR1C2, AKR1C3, AKR1C4, AKT1, ALDH1A2, ALOX12, ANKRD1, ANXA1, AQP1, AR, ARG1, ARID1A, ASS1, ATM, ATP1A1, ATP1A2, ATP1A3, ATP2B1, AXIN1, AXL, BAD, BCL10, BCL2L11, BGLAP, BMAL1, BMP4, BMP6, BMP7, BPI, BRCA1, BRINP1, BRINP2, BRINP3, CACTIN, CALCOCO1, CALR, CAPN2, CARD16, CARD8, CARM1, CASP1, CASR, CBFB, CBX3, CCDC62, CCL2, CCL3, CCL5, CCNA2, CCNB1, CCR5, CD14, CD180, CD274, CD36, CD40, CD55, CD6, CD68, CD80, CD86, CDC73, CDK19, CDK4, CEBPB, CEBPE, CES1, CFLAR, CFTR, CHMP5, CLDN1, CLOCK, CLU, CMPK2, CNOT1, CNOT2, CNOT9, COL1A1, CPS1, CPT1A, CREB1, CRH, CRHBP, CRY1, CRY2, CSF2, CSF3, CST11, CTR9, CTSG, CX3CL1, CX3CR1, CXCL1, CXCL10, CXCL11, CXCL13, CXCL2, CXCL3, CXCL5, CXCL6, CXCL8, CXCL9, CYP24A1, CYP26B1, CYP27B1, CYP7A1, CYP7B1, DAB2, DAB2IP, DAG1, DAXX, DDIT4, DDRGK1, DDX17, DDX18, DDX5, DDX54, DEFA1, DEFA1B, DEFA3, DEFA4, DEFA5, DEFA6, DEFB104A, DEFB104B, DEFB114, DGAT2, DNAAF4, DNAJA1, DNM1L, DNMT3B, DYNAP, E2F1, EDN1, EDNRB, EGFR, EGLN2, EIF4E, ELK1, EP300, EPHA3, ERRFI1, ESR1, ESR2, ESRRA, ESRRB, ESRRG, FAM107A, FBXO32, FDX1, FECH, FES, FFAR2, FFAR3, FGF23, FGFR2, FLT3, FOXA1, FOXH1, FOXO1, FOXP1, FZD10, FZD4, FZD7, GFI1, GHRHR, GHSR, GIT1, GJB2, GJB3, GNAI1, GPAM, GPBAR1, GPER1, GPLD1, GRAMD1A, GRAMD1B, GRAMD1C, GSTP1, H2AZ1, HAMP, HAVCR2, HCK, HDAC1, HDAC2, HDAC5, HDAC6, HEY1, HEYL, HMGB1, HMGB2, HMGCS1, HNRNPD, HNRNPU, HOXA2, HSF1, HTRA2, ICAM1, ID3, IL10, IL12B, IL15, IL18, IL1A, IL1B, IL24, IL36A, IL36B, IL36G, IL36RN, IL37, IL38, IL6, INHBA, INSIG1, INSIG2, IRAK1, IRAK2, IRF3, IRF8, IRGM, IRS1, ISL1, ITGA2, JAK2, KANK2, KAT5, KCNK4, KCNMB1, KCTD6, KDM3A, KDM5D, KIF18A, KLF4, KLF9, KMO, KMT2D, LACRT, LANCL2, LATS1, LBP, LCOR, LDOC1, LEF1, LEP, LILRA2, LILRB1, LILRB2, LITAF, LMO3, LPAR1, LPL, LRP6, LRP8, LTF, LTK, LY86, LY96, LYN, MALT1, MAP4K1, MAPK1, MAPK14, MAPK3, MAPK8, MED1, MEF2C, MEIOSIN, MGARP, MGST1, MIMS2, MLC1, MN1, MRC1, MSN, MSTN, MT-ND3, MTDH, MYB, MYD88, MYOD1, MYOG, NCOA3, NCOA4, NCOR1, NCOR2, NDUFA13, NEDD4, NFATC4, NFKB1, NFKBIA, NFKBIB, NFKBIL1, NKX3-1, NLRP3, NLRP7, NME1, NME2, NOD2, NODAL, NOS2, NPAS4, NPC1, NR0B1, NR1D1, NR1H3, NR1H4, NR2C1, NR2E1, NR2E3, NR3C1, NR3C2, NR4A3, NRIP1, NUGGC, OR51E2, OSBPL7, OSR1, PABPN1, PADI2, PAF1, PAGR1, PAK1, PAQR7, PAQR8, PARK7, PARP1, PAX2, PCK1, PCK2, PDCD1LG2, PDCD4, PDE4B, PDK3, PDK4, PENK, PER1, PF4, PF4V1, PGR, PGRMC2, PHB1, PHB2, PHEX, PIAS2, PID1, PIM1, PLAA, PLPP1, PLSCR3, PLSCR4, PMEPA1, POU4F1, POU4F2, PPARA, PPARD, PPARG, PPARGC1A, PPARGC1B, PPBP, PPP1R9B, PPP5C, PRDX2, PRKCA, PRKCE, PRMT2, PRPF8, PTAFR, PTCH1, PTK2B, PTK6, PTK7, PTN, PTPN22, PYCARD, RAMP3, RARG, RBFOX2, RELA, REST, RET, RHOA, RHOXF1, RIPK2, RNF14, RNF6, ROCK2, RORA, RORB, RORC, RPS6KB1, RUNX1, RUVBL2, RXRA, RXRB, RXRG, SAFB, SAFB2, SASH1, SBNO2, SCARB1, SCGB2A1, SCGB2A2, SCIMP, SCNN1B, SCNN1G, SELENOS, SERPINE1, SERPINF1, SETX, SFRP1, SGK1, SGMS1, SHPK, SIGIRR, SIRPA, SIRT1, SLC6A4, SMARCA4, SMARCD1, SMO, SMYD3, SNAI2, SNW1, SOX10, SOX9, SPHK2, SPP1, SRARP, SRC, SRD5A1, SREBF1, SSTR1, SSTR2, SSTR3, SSTR4, SSTR5, STAP1, STAR, STC1, STRA8, STRN3, TADA3, TAF7, TBX1, TBXA2R, TCF21, TEAD2, TESC, TFAP4, TFPI, TGFB1, TICAM1, TICAM2, TLR2, TLR4, TMF1, TNC, TNF, TNFAIP3, TNFRSF1B, TNFSF4, TNIP2, TNIP3, TP63, TRAF6, TRERF1, TRIB1, TRIM24, TRIM41, TRIM5, TRIM68, TRIP4, TSPO, TWF2, UBA5, UBE2L3, UBE3A, UBR5, UCP1, UFL1, UFM1, UFSP2, UGT1A1, UPF1, URI1, USP8, VDR, VIM, VPS11, VPS18, WBP2, WDR35, WNT10B, WNT11, WNT2, WNT3, WNT3A, WNT5A, WNT5B, WNT6, WNT7B, WNT8B, WNT9A, WNT9B, XBP1, XRCC5, YAP1, YWHAH, ZBTB7A, ZC3H12A, ZFP36, ZFP36L1, ZFP36L2, ZMIZ1, ZNF35, ZNF366, ZNF703

Column: 13046_2025_3276_MOESM2_ESM.xlsx-GO-BP_lipid-Unnamed_139
Genes (37): ADIPOR2, AKR1C1, AKR1C2, AKR1C3, AKR1C4, ASS1, CCNB1, CDK4, CLDN1, CPS1, CPT1A, CREB1, DGAT2, E2F1, EDN1, FFAR2, FFAR3, ID3, IRS1, KCNK4, LPL, NFATC4, NME1, NME2, NR1H4, OR51E2, PDK3, PDK4, PID1, PPARGC1A, PTAFR, SMARCD1, SRC, SREBF1, UCP1, XRCC5, ZC3H12A

Column: 13046_2025_3276_MOESM2_ESM.xlsx-GO-BP_lipid-Unnamed_140
Genes (55): ABCA1, ABCA5, ABCA7, ABCG1, ACSL3, AGT, AGTR1, ALB, APOA1, APOA2, APOA4, APOA5, APOB, APOC1, APOC2, APOC3, APOC4, APOE, APOM, ARF1, BIN1, BMP1, CETP, DGAT1, GPIHBP1, LCAT, LIPC, LIPG, LPA, LPCAT3, LPL, MFSD2A, MPO, MTTP, NR1H2, NR1H4, P4HB, PCDHGA3, PLA2G10, PLA2G2A, PLA2G2E, PLA2G3, PLA2G5, PLA2G7, PLAGL2, PLTP, PRKACA, PRKACB, PRKACG, SCARB1, SH3GL2, SNX9, SOAT1, SOAT2, ZDHHC8

Column: 13046_2025_3276_MOESM2_ESM.xlsx-GO-BP_lipid-Unnamed_141
Genes (8): APOB, APOC1, APOC2, APOC3, APOE, GPIHBP1, LDLR, LIPC

Column: 13046_2025_3276_MOESM2_ESM.xlsx-GO-BP_lipid-Unnamed_142
Genes (18): ABCA2, CCN1, ENPP7, NSMAF, ORMDL1, ORMDL2, ORMDL3, PRKAA1, PRKCD, RACK1, SAMD8, SIRT3, SMPD2, SMPD3, SPHK1, SPHK2, TNF, TNFRSF1A

Column: 13046_2025_3276_MOESM2_ESM.xlsx-GO-BP_lipid-Unnamed_143
Genes (11): CCN1, ENPP7, NSMAF, PRKCD, RACK1, SIRT3, SMPD2, SMPD3, SPHK2, TNF, TNFRSF1A

Column: 13046_2025_3276_MOESM2_ESM.xlsx-GO-BP_lipid-Unnamed_144
Genes (6): ABCA2, ORMDL1, ORMDL2, ORMDL3, PRKAA1, SPHK1

Column: 13046_2025_3276_MOESM2_ESM.xlsx-GO-BP_lipid-Unnamed_145
Genes (5): ABCA2, ORMDL1, ORMDL2, ORMDL3, RTN4

Column: 13046_2025_3276_MOESM2_ESM.xlsx-GO-BP_lipid-Unnamed_146
Genes (36): AADAC, ABHD5, APOA1, APOA4, APOA5, APOC2, APOC3, APOE, ATG14, C3, CNEP1R1, CTDNEP1, DAGLB, DGAT2, FBXW7, FGF21, FITM2, GNB3, GPLD1, LDLR, MBOAT7, MFSD2A, NR1H2, NR1H3, PANK2, PIK3CG, PLIN5, PNPLA2, RGN, SCARB1, SERPINA12, SIK1, SLC27A1, SORL1, SREBF1, THRSP

Column: 13046_2025_3276_MOESM2_ESM.xlsx-GO-BP_lipid-Unnamed_147
Genes (22): AADAC, ABHD5, APOA1, APOA4, APOA5, APOC2, CNEP1R1, CTDNEP1, DAGLB, DGAT2, FGF21, GPLD1, LDLR, MFSD2A, NR1H2, NR1H3, PLIN5, PNPLA2, RGN, SCARB1, SLC27A1, SREBF1

Column: 13046_2025_3276_MOESM2_ESM.xlsx-GO-BP_lipid-Unnamed_148
Genes (8): APOC3, APOE, FBXW7, GPLD1, PIK3CG, PLIN5, SIK1, SORL1

Column: 13046_2025_3276_MOESM2_ESM.xlsx-GO-BP_lipid-Unnamed_149
Genes (37): AGAP2, AMBRA1, ATG14, CCL19, CCL21, CCR7, CD19, CD81, CDC42, DGKZ, EEF1A2, EPHA8, F2, FGF2, FGFR3, FGR, FLT1, FLT3, FPR2, IRS1, KIT, LYN, NOD2, P2RY12, PDGFB, PDGFRA, PDGFRB, PIK3R4, PRKD1, PTK2, PTK2B, SRC, TEK, TGFB1, TIPE3, VAV2, VAV3

Column: 13046_2025_3276_MOESM2_ESM.xlsx-GO-BP_lipid-Unnamed_150
Genes (8): DAB2IP, PIK3IP1, PIP4K2A, PIP4K2B, PIP4K2C, PPP2R5A, RUBCN, WASHC1

Column: 13046_2025_3276_MOESM2_ESM.xlsx-GO-BP_lipid-Unnamed_151
Genes (16): AKT1, EZR, GPR6, KLF14, PIK3CB, PIK3CG, RAC1, S1PR1, S1PR2, S1PR3, S1PR4, S1PR5, SMPD3, SPHK1, SPHK2, SPNS2

Column: 13046_2025_3276_MOESM2_ESM.xlsx-GO-BP_lipid-Unnamed_152
Genes (55): ABCA1, ABCA2, ABCA4, ABCA7, ABCB1, ABCB4, ABCC1, ABCG1, ANO3, ANO4, ANO6, ANO7, ANO9, ARV1, ATP10A, ATP10B, ATP10D, ATP11A, ATP11B, ATP11C, ATP8A1, ATP8A2, ATP8B1, ATP8B2, ATP8B3, ATP8B4, ATP9A, ATP9B, CDC50A, CDC50B, FASLG, GBA2, KCNN4, MFSD2A, P2RX7, PLSCR1, PLSCR2, PLSCR3, PLSCR4, PLSCR5, PRELID1, PRKCD, RFT1, SLC4A1, SLC66A2, TLCD1, TLCD2, TRIAP1, TRPC5, XKR4, XKR5, XKR6, XKR7, XKR8, XKR9
